Paper: PMC5962691
Gene lists read by software from the paper's tables and supplementary files (Rummagene). Names were converted to human gene symbols, whatever the organism studied; row order is not kept.

Column: table_1.docx-0-Supplementary_Table_1_List_of_target_genes_for_dcRT-MLPA
Caption: Click here for additional data file
Genes (25): IL7R, IL10, IL22RA1, IL5, TBX21, IL9, IL4, CD8A, CD4, NCAM1, GATA3, IL15, IL2, IL13, CXCL10, IFNG, CD19, CCR7, AIRE, TNF, IL17A, RORC, IL1B, CD3E, IL6

Column: table_1.docx-0-Supplementary_Table_1_List_of_target_genes_for_dcRT-MLPA_2; table_1.docx-0-Supplementary_Table_1_List_of_target_genes_for_dcRT-MLPA_3; table_1.docx-0-Supplementary_Table_1_List_of_target_genes_for_dcRT-MLPA_4
Caption: Click here for additional data file
Genes (30): IL2RA, IL23A, CCL4, HCK, PRF1, BCL2, FASLG, CCL2, GNLY, IL12A, LAG3, CCL3, TGFB1, IL12B, CCL22, TNFRSF1B, FPR1, SLAMF7, CASP8, TNFRSF18, CD163, CCL5, GZMA, LYN, TNFRSF1A, GZMB, FOXP3, CXCL13, CTLA4, CD14

Column: table_1.docx-0-Supplementary_Table_1_List_of_target_genes_for_dcRT-MLPA_6; table_1.docx-0-Unnamed_7; table_1.docx-0-Unnamed_8; table_1.docx-0-Unnamed_9; table_1.docx-0-Unnamed_10
Caption: Click here for additional data file
Genes (31): STAT2, TNIP1, OAS1, OAS2, IDO1, IFI16, GBP2, IFIT5, IRF7, FCGR1A, GBP1, MMP9, IFI6, STAT1, TAP1, OAS3, IFIT2, TIMP2, IFI44L, KIF1B, SEC14L1, CD274, IFI44, IFIH1, SOCS1, TAP2, IFI35, GBP5, SPP1, IFIT3, DSE

Column: table_1.docx-0-Unnamed_12; table_1.docx-0-Unnamed_13; table_1.docx-0-Unnamed_14
Caption: Click here for additional data file
Genes (32): NLRP4, TLR3, NLRP3, CXCL9, NLRP2, NLRC4, CCL11, NLRP6, TLR5, NOD2, MRC1, TLR6, TLR9, TLR10, TLR4, CCL13, TLR8, NLRP10, NLRP12, NLRP7, CCL19, CLEC7A, TLR1, NOD1, NLRP11, NLRP1, MRC2, CX3CL1, TLR2, TLR7, CD209, NLRP13

Column: table_1.docx-0-Unnamed_16; table_1.docx-0-Unnamed_17; table_1.docx-0-Unnamed_18; table_1.docx-0-Unnamed_19; table_1.docx-0-Unnamed_20
Caption: Click here for additional data file
Genes (25): CXCR5, GUSB, HPRT1, TWIST1, RAB24, ZNF532, TBC1D7, B2M, MARCO, AREG, TGFBR2, RAB13, BPI, TAGAP, ZNF331, ASAP1, CAMTA1, GAPDH, LTF, VEGFA, BMP6, ABR, RAB33A, NEDD4L, EGF
